Source: Rummagene, which extracts columns of genes from supplementary tables. Genes are given as human symbols even where the study used another organism, and not in the table's order.

Genes (6): DLG4 GFAP SNAP25 P2RY12 C3 CD68
Column: 44164_2021_Article_7.nxml-Table_2-Primary_antibodies

Paper: PMC11756468
